Gene lists read by software from the paper's tables and supplementary files (Rummagene). Names were converted to human gene symbols, whatever the organism studied; row order is not kept.

Genes (7): F2, ATP5PF, F9, F7, F5, F8, F3
Column: FSN3-5-554.nxml--Formulation; FSN3-5-554.nxml--Formulations
Caption: discussed in this section. The moisture content of all prepared formulations was lower than **3**  Formulations, compositions, moisture content (%), and water activity of encapsulated E. durans IW3 with various prebiotic concentrations. Alginate‐encapsulated cells (2% (w/v)) were used as control. F1–F9: various gel formulations. Values shown are means ± standard deviations (n = 3)F1 (ALG)F2F3F4F5F6F7F8F9

Paper: PMC5448373
